Gene lists read by software from the paper's tables and supplementary files (Rummagene). Names were converted to human gene symbols, whatever the organism studied; row order is not kept.

Genes (15): CCL2, CCL5, CXCL10, IL10, IL13, IL15, IL17A, IL2, IL4, IL5, IL6, IL6R, IL7, IL9, VEGFA
Column: ndt-12-817.nxml--Cytokine
Caption: were no differences between the two groups with respect to cytokine levels in CSF (**Table 3**)  Comparison of cytokine cerebrospinal fluid levels (pg/mL) for the two study groupsIL-1βIL-1RaIL-2IL-4IL-5IL-6IL-7aIL-8IL-9IL-10IL-12 p70aIL-13IL-15IL-17AEotaxinFGF-basicG-CSFaGM-CSFIFN-γIP-10MCP-1MIP-1αMIP-1βPDGF-BBRANTESTNFαVEGF

Paper: PMC4835112
